Paper: PMC9309438
Source: Rummagene, which extracts columns of genes from supplementary tables. Genes are given as human symbols even where the study used another organism, and not in the table's order.

Column: EVA-15-1062.nxml--Gene_name
Caption: A. testudinarium sequences from Japan and Amblyomma sp. sequences from Myanmar was 8.52%, showing 8.4**3**  Comparison of variation at different PCGs for the Amblyomma testudinarium samples12S rDNA16S rDNAATP6ATP8COICOIICOIIICYTBND1ND2ND3ND4ND4LND5ND6
Genes (10): MT-ND3 MT-CO1 MT-CYB MT-ND6 MT-ND1 MT-CO3 MT-ND4 MT-CO2 MT-ND4L MT-ND5
